Gene lists read by software from the paper's tables and supplementary files (Rummagene). Names were converted to human gene symbols, whatever the organism studied; row order is not kept.

Genes (698): SRM PDIA4 ANXA3 ELOB MTAP MATR3 USP14 RBBP7 RPS17 HNRNPC CALR SRSF11 NEDD8 COPZ1 ABHD14B UQCRFS1 DSP PCCA ATP5ME CFL1 DPYSL2 MYCBP TPD52 S100A16 RUVBL2 YWHAZ OTUB1 IDH2 HFE EEF1D CLTC HSP90B1 GTPBP8 S100A11 SNRPA1 UBE2M RPS24 TXNDC5 CYC1 PRDX4 HNRNPAB KHSRP PFDN1 PTGES3 FASN UBE2I ATG3 SND1 LCN2 CRABP2 LMNB1 ACTR3 RPL11 LAMP1 STMN2 RPS20 PPP2R1A TPD52L2 TXNL1 USP5 GNAI3 RPL31 NAMPT COPG1 SH3GLB1 CDV3 EIF4H TERF2IP CBR1 FKBP4 SNU13 NACA HSPA5 UBA52 ANXA2 PSMD1 NDUFB9 RPS14 ATOX1 P4HA1 CSRP1 RTN4 SRP14 CAPZB LSM3 ERP44 GSDMD MYH9 NDUFS3 VCP CD81 HPRT1 PCBP1 BET1 FKBP2 HSPBP1 NOP10 PPA2 HNRNPA0 SLC3A2 SSBP1 DBN1 TXNRD1 RBM14 ILF3 ATP5MK RBM3 RPS5 RPS18 TCP1 DDRGK1 EIF2S3B LCP1 COXFA4L3 CNDP2 GGCT LASP1 ASPH PCBD1 ACACA H2BC13 DDT DDX3X GSPT2 RPN2 LRRC59 CSE1L ZNF236 FAM162A FSCN1 GRPEL1 GSPT1 PRDX1 HSD17B10 CSTB EIF2S1 CTSD YWHAQ PGK1 SLC25A5 VDAC1 PDAP1 PSMA2 ANXA5 TPI1 RPS7 PSMB3 UQCRB PDIA3 RAB5B AK2 RAP1A RPL6 ATP5MG PRNP ETFA RPL27A LSM6 PDLIM1 TUBB CDC42 NPM1 RAP2B ARPC5 SCRN1 CYB5A PXN RHOA NDRG1 ANXA11 GSTM3 FABP5 SET RPS27 TARDBP PDLIM5 HSPA8 UCHL3 UQCR10 GSTO1 PCNT CNN3 DAD1 RTRAF SF3B4 HNRNPR LGALS3 VAPB SFN CORO1C CCT6A RPL4 RIMOC1 GMFB RPS28 XRCC5 PSMB7 BARHL1 LDHB CMC1 PEF1 MDH1 ITGB4 KPNA6 JUN UBE2L3 RAD23A EIF5A ACO2 MAP4 PHB1 PRMT1 PRKCSH GNAI2 UBQLN2 HNRNPA2B1 SGCB G3BP1 IMMT CAV1 KPNB1 PPP1CB CMPK1 LDHA NLRP1 CAPZA1 ECH1 CYCS MCCC1 FDPS EIF3F KATNAL2 NME2 CIRBP EIF3I MIF AHSA1 UBA1 PPP1CC PRDX6 MRPS21 MCM7 IPO7 NPM3 ALDOC TUBB2B PFDN6 GARS1 ARPC3 EIF2AK2 PGLS UBE2V1 NUDC NUTF2 RPS13 ITGB1 VBP1 HSPA4 SAP18 TPM4 TFRC PDIA6 H3-7 TPT1 PCNP S100A9 EEF1A2 UQCRQ NARS1 EPRS1 PPA1 PRKAR1A RPS19 DDB1 TUFM WDR1 AHCY EFTUD2 BANF1 RPA3 SEPTIN2 SAFB TMED2 HDGF NME1 DLGAP4 RPS8 SH3BGRL3 XPO1 SNRPD2 PSMD14 SEC61B RPS6 MSN PPIB CACYBP LRPPRC ALDOA ARF1 UQCRHL STOML2 PC ERP29 RPL7 PLEC TOMM7 HSP90AB1 ADK RPS15A UFM1 SLC7A5 DDX1 IMPDH2 COPA KRT18 HINT1 PPIA FLNB ERO1A EIF1AX ZNRD2 RPL30 ACTA1 PSMC1 PFKL NIT2 PSMD11 UBXN1 POLR2H HSPE1 HSPA9 EEF1B2 PPCDC VCL PGRMC1 GRB2 PKM CAND1 EIF3G ACP1 PLS3 BLTP3A NUCLEOLIN FKBP1A ATP5PF RPN1 OXSM ST13 RAN DDX39B AIMP1 FUBP1 NSFL1C RPS9 DBI H2AX PSMA6 APRT ATP5F1B PABPC1 RPL18 SCP2 HNRNPF TUBA4A APEH GLS DDX19A DUT BKGD S100A8 SRP9 PFDN2 TOMM70 PGAM1 STMN1 HSPA1B VDAC2 DYNLT1 TRMT112 ATP6V1A YWHAE EEF1E1 CD44 PRSS3 SAR1A MDH2 RBM8A PSMD4 LARP4 MAGOH SIPA1L1 COX7A2 HNRNPL RPS16 ACACB TXN PTBP1 PARP1 ENO2 TIMM13 CAPN2 PCNA GNG12 MRPL49 PSMD10 DBNL AP2B1 GNPNAT1 S100A14 MANF SEC61G YWHAG MRPS27 GNB1 MTCL2 HNRNPH1 PSMD2 PRPF8 RAB10 RAB6B TUBB3 S100A10 TLN1 ATP5F1A CAPRIN1 BSG RPLP1 LMNA RAB1A EIF6 MTPN DENR HNRNPK DNAJA1 ERH UQCC3 RACK1 PSME1 ESD NDUFB1 PSMA7 ATP5PD GRWD1 SPR COPB1 IDH1 RCC1 UQCR11 BOLA2 NONO SLIRP TMED10 PPIF TPM3 BASP1 PSMA3 PSMC6 ALDH1A3 ETHE1 TRIM28 COTL1 HSPB1 ATP2A2 FAU PSMB1 HOOK1 HUWE1 TIMM9 SF3B3 TMEM263 NUMA1 OLA1 RPLP2 VMA21 TUBA1B CBX3 TAGLN2 DCD FUS ACTN1 VIM GANAB DDAH1 YBX1 IPO5 PFDN5 GSTP1 TXNDC17 SYNJ2BP CALM3 RBBP4 YWHAB ACTN4 WDR77 KHDRBS1 RNH1 NUDT5 PEBP1 RPL19 EIF5 RAB1B UQCRC1 FKBP3 AHNAK COX5B BLVRA FLNA ACTB CCT5 CCT3 COX4I1 ANXA4 RBMX RPL23A CNN2 EEF1G GART IQGAP1 NAP1L1 EIF4A1 SOD1 TUBB4B P4HB CCDC124 EMD ACTG1 TBCA SYNCRIP ATIC SRSF2 CCT2 UBE2N STIP1 HSPD1 HNRNPD GMPS SRSF1 RPS21 PHGDH CRKL HNRNPA3 RPS10 SF3B5 GK5 CTNNB1 PSMC2 HNRNPA1 SRSF9 CCT4 CKS1B PRDX2 ATOH1 ANXA7 PRPS1 TKT PSMA1 PRDX5 C1QBP COX5A OCIAD2 PARK7 APEX1 MCM6 RAC1 SERBP1 AK1 RPS29 SH3BGRL TMPO SSR4 CDC37 PSMD8 RPSA ILF2 SMC1A PFKP RPL9 MYL6 RALA SFPQ SELENOF TGM2 PAICS CLIC1 SNRPF PDE4D STT3A RPS2 RPS23 VAMP3 PSMC3 RANBP1 POLR2L TOMM5 MGST3 ENO1 VARS1 MYDGF RPL7A SSR1 SNRPG DUSP3 PNP ELOC MTHFD1 C12orf57 HDAC1 RPA2 PGD PFN1 RPS3 DHX9 KARS1 ATL3 ATP5F1D STRAP UBAP2L DAZAP1 PSME2 FDFT1 VPS35 NDUFA8 ABRACL EPCAM RPS12 LAMP2 DHCR7 ITGA3 S100A6 KTN1 SNRPD3 OCIAD1 MYL12A RPL15 CUTA HNRNPU UGDH AKAP12 DDX17 DLST RPL38 CFAP99 DNPH1 COL3A1 HNRNPH3 PRDX3 RAB11B MRPL12 TOMM22 CARHSP1 PRKDC NUP37 TRPC5 HNRNPM PAFAH1B2 DDX5 ANXA6 ATP1A1 H4C1 GLO1 VAPA CYB5B GAPDH H2AZ2 CAD CCT8 IST1 S100A13 GDI2 DLD RPL13 RUVBL1 ACAT2 EIF1 PSPC1 SOD2 RPLP0 PSMA5 MT-CO2 ACAT1 HSP90AA1 GLRX3 EEF2 ANXA1 TDRD9 RAB7A NUP160 RPS4X MARCKS IQUB CANX RAB5C SNRPE VASP LGALS1 CCT7 CKAP4 DSTN
Column: 13046_2025_3443_MOESM2_ESM.xlsx-Sheet1-Gene

Genes (72): ACTR3B FUBP3 RPS27L CFL2 DDX19B UBE2NL EIF1B GAPDHS MAGOHB RAD23B CLGN DDX39A RAB11A COL2A1 HNRNPH2 UBE2V2 SRSF8 ENO3 HSPA1A VAMP2 PLS1 PGK2 TAGLN3 FCRLB TAF15 RANBP6 LDHAL6B EIF1AY PPP1CA RAB5A UBE2L5 TUBB2A AK5 RAB35 COPG2 GDI1 EIF4A2 SPTBN4 KRT35 ATP2A1 CLTCL1 BARHL2 SETSIP AP1B1 PGRMC2 EIF2S3 ERO1B CBX1 CAV3 DDX3Y PRPS1L1 CBR3 CAPZA2 DDTL PSMA8 SAFB2 PKLR EPPK1 HMGB1 HDAC2 YWHAH CCT6B CAPN8 MYL6B SAR1B TMPO PTBP3 ALDOB EEF1A1 TPM1 RHOC RPSA2
Column: 13046_2025_3443_MOESM2_ESM.xlsx-Sheet1-Protein_group_gene

Genes (763): NANS AIFM1 EIF6 CANX VASP RNH1 CYC1 PSMD2 FARSB CCT5 CBX3 COPG1 SELENOM PYM1 LAMP1 HNRNPD RPL11 CYCS NAMPT ANP32A PSMD1 GSPT2 RANBP1 RPS6 ABHD10 CDC42 DDX5 YARS1 SAR1A MARCKS PSMB4 MACROH2A1 PSME2 ENOPH1 KTN1 DDB1 NME1 ETFA ELOB ANXA4 PGLS PSMA2 EIF5A TRMT112 TUBB4B DDAH1 HNRNPR STUB1 DBNL MYDGF TUBB2B RPS4X RPL7A HSP90AB1 CAND1 DAG1 RAB7A MRPL49 MT-CO2 TOMM5 NUP210 COMT DPYSL2 CYB5B DLST MAPK1 NUTF2 UQCC3 AHCY GGCX AHSA1 PTMA CDC37 ARPC3 ACTB PARK7 LMNA PSAT1 PDAP1 USP14 RPS14 CTPS2 MTPN EIF5 CTNNA2 IST1 XPO1 COPA FUBP1 RPS20 EIF1AX PSPC1 EEF1E1 IQGAP1 PSMC6 COX5B SERPINB6 PSMD11 TBCA RRM1 RPL4 RPS17 HADHB EIF3F SND1 MYH9 DNAJB11 UBAP2L PPIA EIF1 DDX46 ARID2 PSMB3 UQCRQ RAP1A ATG3 ECH1 PRDX4 RDX CMPK1 MTCL2 ACTG1 EIF4A1 ALDOC PSMB1 SLC3A2 NUCLEOLIN ITGA3 BANF1 ST13 SNRPA1 EZR SLC1A5 CCT8 ANXA1 MYL12A OXSM DAD1 PRDX3 RPL38 C1QBP DNPH1 RNPS1 CKMT1A YBX1 LAMP2 SEC61G STMN2 CRABP1 RPN2 PSMA6 EIF4H MCM2 DNAJA1 UBE2L3 HNRNPL ATP1A1 EEF1B2 HNRNPC SRSF2 ASNS ACADM SRSF9 THADA ATP5MK COX4I1 CSTB VDAC2 POLR2H SF3B5 TMED10 TRIM28 C12orf57 MCM3 VCL CFAP99 RPS26 ARHGEF17 NSF DCTN2 IARS1 ESYT1 HINT2 RPSA HARS1 EEF1D MARS1 HYOU1 PPP1CB MACF1 VBP1 PGAM1 THOP1 SH3BGRL3 MRPL46 RCC1 SF3B3 DBN1 RPS15A NDUFB6 LRRC59 CLIC1 DLAT RHOA SOD2 TPR RPL18 MRPS27 IMMT PMPCA PDCD6 PHB1 RPS8 PEBP1 SNRPD2 OSTF1 VAMP3 RPS7 OTUB1 MATR3 PFDN5 STOML2 H2AZ2 GGH PSMC3 RAB2A PRPS2 XRCC5 PAM16 PDCD6IP RPS27 KHSRP FH TIMM13 GOT1 PRDX5 RPL28 UGDH HSPBP1 GANAB NDUFA8 ALDH9A1 CTNNA1 SDHB SFN CTTN LYZ RYR1 RUVBL1 ALDH3A2 FDPS GOT2 PFKL DDX1 PAFAH1B3 ACTN1 PHGDH PDIA3 H2AX PRDX1 EEF1A2 YY1 SSR1 HNRNPF SDHA SLIRP PRDX6 ALDOA PHPT1 RPLP1 SSBP1 EIF2S1 GDI2 HDGF FKBP4 UBE2I H3-7 TCP1 LASP1 PARP1 CNDP2 KPNB1 PCMT1 PHB2 FASN GTPBP8 DLD RPS13 AHCYL1 HSPA4 NACA NPM3 SHMT2 SRSF1 RAB6B RPS24 PPA2 RPLP0 IDH3A ALDH18A1 HNRNPM H4C1 PTGES3 YWHAB SRP14 RPS5 FOXG1 HSDL2 BCCIP FLAD1 MAP4 SAP18 UFM1 ACAT2 AARS1 COL3A1 DDX3X SFPQ CTNNB1 AK2 HK1 SUCLG2 USP5 SNU13 MCM6 MAGOH PPP3CA PAICS PRSS3 HDAC1 HSP90AA1 PCBD1 ATP5F1D PCBP1 RAB1A MDH2 ATP5F1A AHNAK FKBP2 EIF3G ALDH5A1 SSB HNRNPK PRKCSH CCT7 PFDN2 YWHAZ ACLY FLNA LDHB ABHD14B RBM3 ELOC HNRNPA1 DDX17 CRKL UBA52 GSR DUT CTAG1A ACACB PCK2 RPL23A XPNPEP1 PPIB LAMTOR5 GK5 HNRNPH3 H1-5 TPT1 PCCA MYL6 FKBP3 SRSF11 CCT6A PMPCB IQUB COX5A UCHL5 UBQLN1 S100A6 BSG PDIA4 SNRPG PAFAH1B2 ACADVL ARL1 DCD LDHA RAB5C PRPS1 NASP TPM3 ACTR3 YWHAQ RAD23A PLS3 RPS3 PSME3 RTRAF CACYBP ACTN4 UQCR10 RRBP1 PPP1R13B LGALS1 TARDBP CUTA FLYWCH2 DDX39B PGD TOMM7 GMFB RAB5B GLRX5 HIBADH RACK1 TMSB10 ZEB1 GATD3 VARS1 ACO2 AP2B1 RPA3 CCT4 OCIAD1 RPA2 GLOD4 HNRNPH1 NAPA KPNA6 GPI ECI1 CCAR2 MRPL43 ESD YY2 PPT1 NSFL1C ANKUB1 HMGCS1 STRAP EFTUD2 S100A11 EIF3I PTMS ERP29 PSMA5 RPS2 ATP6V1A APEX1 TKT TRA2B ETFB RPS28 ATIC NLRP1 GMPS ATP5F1B PKM TPI1 IDH1 NUDT1 CALR ERH NEDD8 CAMK2G PTBP1 HSPA8 HSPB6 AIMP1 SYNCRIP RPL12 CLTC FKBP1A S100A8 RPS10 UQCRFS1 SRRT WDR1 PSMC1 RBM8A TERF2IP ATP5PB NUDC APEH ECHS1 YWHAG PPP2R1A TOMM22 HPRT1 PAPSS1 GNAI2 ACTA1 ENO2 ARPC5 FKBP5 ANXA5 PSMD12 PSME1 SRP9 TUFM GFPT1 BLVRB TMED4 SETD7 HNRNPU SEC22B TOMM70 UBA1 PDE12 RBM14 YWHAE APRT IMPDH2 CKAP4 NME2 LMNB2 NDUFB10 CKB CAT RBBP7 FAM162A RPS21 RAB11B PPA1 PRKAR2A PCNT RPS23 RARS1 UBQLN2 NDUFC1 SSR4 HSD17B4 RAB10 ARF1 KARS1 RAB1B HINT1 MANF ACAT1 GNAI3 PC ABRACL HSPA5 NONO PSMA7 CFL1 SUCLG1 PRDX2 HSPA1B NARS1 NDRG1 P4HB DSTN COX7A2 CSE1L ARCN1 MAGEA4 NUMA1 TMPO ATP2A2 ATP5PO MDH1 HNRNPA2B1 TUBA4A ZNF236 MCM7 RPL15 GLS DBI ATP5MG RAN STMN1 TAGLN2 PDIA6 PCNP KIF5B IDH2 MCCC1 LARP4 RPN1 EIF4B DHX9 EEF2 FLNB DLGAP4 STIP1 PAXX GNG12 TXN ALMS1 FABP5 H2BC13 VAPB CCT3 TMED2 UQCRC2 ERP44 PSMD8 PCNA PEF1 RPS19 EEF1G TLN1 UCHL3 VAPA PABPC1 KHDRBS1 CCT2 ILF3 EPCAM EIF4A3 SRM LMNB1 SNRPE COA3 LONP1 RPL13 NUDT5 COPZ1 XRCC6 GGCT HSD17B10 UBE2M KRT18 LRPPRC PSMC2 RPLP2 PSMA3 ILF2 HSPB1 NAXE CBR1 HOOK1 PRMT1 CAPZB RTN4 UBE2N LYRM7 RPS18 PPP1CC DHX15 KATNAL2 UQCRB ANP32E BLVRA TPD52 DAZAP1 SAFB GCSH FUS PNP ENO1 SERBP1 ACP1 SOD1 GART VCP MRPL12 GLUD1 HSPD1 TRPC5 RBBP4 RPS12 SCP2 ATP5PF PRKDC HNRNPA0 WDR77 TUBB3 GARS1 G3BP2 SNRPD3 TUBA1B GNB1 GLO1 CAPZA1 UQCRHL EPRS1 POLR2L CYB5A SET GAPDH GLRX3 NAP1L1 SLC25A5 HSPA9 IPO7 NDUFS3 SUB1 UQCRC1 FIS1 ATP5ME TPM4 UBE2V1 HEBP2 NDUFS1 FARSA LAP3 TXNDC17 RPL9 PFN1 CS NDUFAB1 HNRNPAB VDAC1 RPS29 S100A13 IPO5 AK1 SPR HSP90B1 RPS16 HMGB2 LSM3 RBMX PGK1 S100P HNRNPA3 TALDO1 PFDN6 ARHGDIA CALM3 MTHFD1 CAPRIN1 DHRS4 TUBB NDUFV2 SAE1 VPS35 HMGCL NUCKS1 FDFT1 ACACA CIRBP PPCDC IDI1 HADHA SNRPF PSMB7 ATP5PD GPX4 MIF NPM1 G3BP1 RPL6 CRABP2 RUVBL2 UQCR11 TIMM44 DDT ANXA6 VGF EMD PYCR2 MLEC ERLIN2 CKS1B HSPE1 ATL3 CTSD TRAP1
Column: 13046_2025_3443_MOESM3_ESM.xlsx-protein-Gene

Genes (76): FUBP3 TMPO SHMT1 RAB35 SPTBN4 CAPZA2 ATP2A1 LOC102724023 UBE2NL AP1B1 MYL6B DDX3Y PKLR PPP1CA EIF4A2 TAF15 EIF1AY UBE2V2 CLTCL1 YWHAH CTPS1 PLS1 GDI1 RHOC ENO3 ZFP42 EEF1A1 RPS27L KIF5C SRSF8 CBR3 PGK2 PTBP3 CCT6B LDHAL6B TAGLN3 HSPA1A HDAC2 DDX39A GFPT2 CAMK2B GLUD2 PRPS1L1 RPSA2 ALDOB EIF1B TUBB2A UBE2L5 CLGN HNRNPH2 HMGCS2 SAR1B CBX1 RAB11A RANBP6 DDTL SETSIP ERLIN1 NAPB RAD23B VAMP2 KRT35 GAPDHS AK5 RAB5A SAFB2 PPP3CB ACTR3B PSMA8 MAGOHB TPM1 UBQLN4 CFL2 COPG2 HMGB1 COL2A1
Column: 13046_2025_3443_MOESM3_ESM.xlsx-protein-Protein_group_gene

Paper: PMC12224790
